Gene lists read by software from the paper's tables and supplementary files (Rummagene). Names were converted to human gene symbols, whatever the organism studied; row order is not kept.

Genes (183): A1BG, A2M, ABCG2, ABO, ACTBL2, ACTC1, ADAM10, AGT, AHSG, ALB, AMBP, AMY2B, ANXA2, APOA1, APOA4, APOE, APOH, ATP5MK, ATP6AP1, AZGP1, B2M, B4GALT1, BTN1A1, C1R, C1S, C3, C4A, C6, C7, C8A, C8B, C8G, C9, CD14, CD177, CD36, CD5L, CD81, CD9, CDH1, CFB, CFD, CFH, CFI, CFL1, CHI3L1, CHID1, CHRDL2, CIDEA, CLEC3B, CLU, COL14A1, CP, CREG1, CRISP3, CRISPLD2, CRTAC1, CSN1S1, CSN2, CSN3, CST3, CST6, CTSD, CTSS, CTSZ, CUTA, CYB5R3, DAG1, DHRS1, EEF1A1, ENO1, ERAP1, F2, FABP3, FASN, FETUB, FGA, FGB, FGFBP1, FGG, FN1, FOLR1, FOLR2, GANAB, GAPDH, GC, GGT1, GNB1, GP2, GPC4, GPRC5B, GRN, GSN, H2AJ, HBB, HHIPL2, HP, HPN, HPX, HSPA5, HSPA8, HSPG2, HTRA1, IDH1, IGFBP7, IL18BP, ITIH1, ITIH2, ITIH4, JCHAIN, KNG1, KRT1, KRT10, KRT6A, LALBA, LAMC1, LBP, LCN2, LDHB, LGR6, LIPG, LPL, LPO, LRG1, LRP2, LTF, MATN3, MCFD2, MFGE8, MSTN, MUC1, MUC20, NPC2, NRP2, NT5E, NUCB1, NUCB2, OLFM4, OS9, PDCD6IP, PFN1, PGLYRP1, PIGR, PKM, PLG, PLIN2, PPIA, PPIB, PPIC, PRDX4, PROM1, PTGDS, QSOX1, RAB39A, RHOC, RNASE1, RNASE2, RNASE4, SAA1, SCN2A, SDCBP, SDF4, SDS, SERPINA1, SERPINC1, SERPIND1, SERPINF1, SERPINF2, SERPING1, SIL1, SLC28A3, SLC34A2, SPOCK1, SPP1, TF, THBS1, TNFRSF6B, TPI1, TTR, TUBA4A, VTN, VWA1, XDH
Column: igazi_igg_2022_r1_supplementary_tables_final_cwad001.xlsx-Table_SI-Unnamed_17
Caption: Fig. 2A and B. The source data behind these graphs can be found in **Supplementary Table S1**  Click here for additional data file

Paper: PMC9990989
